Paper: PMC7602010
Gene lists read by software from the paper's tables and supplementary files (Rummagene). Names were converted to human gene symbols, whatever the organism studied; row order is not kept.

Column: sensors-20-05793.nxml--Farm_Code
Caption: L*a*b* colour coordinates were presented as mean ± standard deviation in Table 2 and **Table 3**  The composition of banana peel samples for the different countries (n = 10 for each farm)CO1CR1CR2CR3DR1DR2EC1EC2PA1PE1
Genes (6): PAGR1 ETV3 CR1 TCF15 DR1 CR2
